Source: Rummagene, which extracts columns of genes from supplementary tables. Genes are given as human symbols even where the study used another organism, and not in the table's order.

Genes (5): CYP7A1, GAPDH, GPBAR1, NR0B2, SLC10A2
Column: Table_1.docx-0-Gene

Paper: PMC12226288
